Paper: PMC2531187
Gene lists read by software from the paper's tables and supplementary files (Rummagene). Names were converted to human gene symbols, whatever the organism studied; row order is not kept.

Column: 1755-8794-1-38.nxml--Down-regulated_in_High_Cotinine_Subjects
Caption: genes up-regulated, 30 genes down-regulated in the high-cotinine group at an 11.7% FDR (Table **2**)  Differentially expressed genes identified by SAM analysisGene SymbolHRASLS3CX3CR1GPR56PTGDSFLJ23262BRD1BZRAP1C1DCTCFDNAJB6ENST00000320343FLJ35696GNG2HS6ST1IKIPKLRK1MAFMGC61571MTCBP-1AL137798OSBPL5PPP1CBPPP1R12BPPP2R2BSLC25A20SLC9A3R1SULF2YWHAQPTGDRUp-regulated in High Cotinine SubjectsSASH1BC107798AL442066DNAPTP6C1GALT1RGL1CTMPLOC283174
Genes (28): OSBPL5, NHERF1, C1GALT1, SASH1, HS6ST1, CX3CR1, PPP1CB, ADGRG1, PPP2R2B, PTGDR, PTGDS, C1D, SPATS2L, GNG2, YWHAQ, RGL1, MAF, CTCF, THEM4, PPP1R12B, SULF2, TSPOAP1, BRD1, DNAJB6, SLC25A20, PLAAT3, IKBIP, KLRK1
